Source: Rummagene, which extracts columns of genes from supplementary tables. Genes are given as human symbols even where the study used another organism, and not in the table's order.

Genes (571): NPTN, SAMM50, RPL7A, COL1A2, PTK7, SCARB2, ACO1, STT3B, PRDX3, DSTN, TRAM1, RAB10, LAMA5, ANPEP, TMED9, EIF5A, SERINC1, FHL2, COL6A2, LTBP3, KRT18, NIBAN2, HLA-A, FLNB, COL12A1, CAPN5, ITGA2, NUCLEOLIN, ADAM9, GLUD1, RALB, HAPLN1, LRRC15, PCBP1, GSTP1, RPL5, PGRMC1, DPP4, HNRNPUL2, TLN1, STAT1, LGALS3, HDLBP, ATP2A2, CLTC, SEC23A, FN1, RPL19, TKT, UCHL1, RARS1, COL15A1, PLOD3, SLC25A4, MSMO1, PGAM1, FARP1, ICAM1, SLC35B2, IPO5, CYB5B, NT5DC2, SLC38A2, MYADM, CORO1B, RPS7, SACS, COL18A1, TOMM40, LIPG, RPL12, VKORC1L1, COL14A1, SEC31A, PALM, MDH2, SF3B1, RPL32, STX7, TMEM167A, BASP1, RPS25, ERLIN2, TMEM43, COL5A2, LMAN1, HSPA9, NPC1, ITGA5, METRNL, SLC25A11, AHNAK, LAMB2, RPL13A, PYGB, VDAC3, PSMD6, FBLN1, SRPRB, COL6A3, SLC16A3, CKAP4, LRRN4CL, CTSK, PROCR, EHD2, YIF1A, PTBP1, RACK1, ERGIC1, P4HB, PDCD6IP, LMNB1, EPRS1, PSMA3, FASN, POTEJ, CALR, RPL13, SLC75A1, UBR4, SURF4, YWHAZ, RALA, CYB5R3, CALHM2, COX4I1, FBN1, IDH2, DCN, EPHX1, TMEM165, HADHB, SEPTIN7, TM9SF2, SEPTIN11, LAMC1, PALLD, BCAP31, PCYOX1, VARS1, DYNC1H1, LAMP2, SLC25A3, RNF213, HSPB1, TUBB4A, LAMP1, GOLT1B, EFEMP1, EPB41L2, EMC1, FBN2, SPCS2, GPD2, SDHA, MYH9, LMF2, RPL15, SEPTIN9, LDHB, ITGB1, MAP1B, NES, CD47, TSPO, GCN1, ARMCX3, P4HA1, HSPG2, MYOF, ADAMTSL1, EPG5, MFGE8, ITGB5, ALPL, HNRNPM, ALDOA, LOXL1, P3H3, PTX3, PFN1, RPL7, PRKDC, IQGAP1, GDF15, TUFM, RAB5C, HSP90B1, ACTR1A, DNAJC13, DHCR7, ATP1A1, ESYT1, FOCAD, HACD3, TPM4, COMT, MYO1B, COL5A3, SNRNP200, RPS20, TMEM256, EMILIN1, PLAT, PFKL, GAPDH, RER1, MEGF6, GREM1, LDHA, STAT2, THSD4, COL11A1, LARS1, RPL11, ARPC3, SLC25A1, GANAB, ANGPTL4, ACTN4, MLEC, COL4A2, TNC, RPL9, NNT, RPS16, VWA1, CAD, TGFBI, STX4, PLPP3, FLOT1, MATR3, SEC62, ATP1B3, SERPINH1, RAB3B, RPS27, EEF1G, SLC3A2, MBOAT7, RPS14, LTBP1, ACTR3, MXRA5, STOML2, PHB1, EMILIN2, CFL1, ARCN1, CSPG4, WASHC5, PTGIS, SLC39A7, KRT10, VAT1, PLOD1, DERL1, BSG, PLEC, SYPL1, MGST3, AP3B1, NRP1, LOXL2, CTSB, CTSA, TMX2, MYH10, CACNA2D1, ATP5MK, ARHGAP1, LTBP2, FERMT2, PSMB3, COL6A1, GALNT2, PRDX6, MVP, SEC24A, CD248, HUWE1, RAB7A, TGFB2, SSR1, RSU1, HMCN1, COL16A1, CD81, HNRNPU, LRRC59, SLC25A6, RPL23A, B2M, ARPC1B, AOC1, HMGA2, INHBE, NDUFB10, ARL6IP5, NUP188, DNAJB7, RPN2, SIGMAR1, ATP5F1A, VIM, STX12, SKIC3, LOX, CD9, PPIB, MYH6, COTL1, TSKU, RPL30, CAND1, ABI3BP, COX7A2, PRSS23, VCL, XPOT, KRT8, TUBB6, CCT3, POSTN, COL5A1, COPG1, BGN, VDAC2, FKBP11, PSMA2, LRRC17, SEC61A1, DPYSL3, TMED7, GBE1, GPC6, COL1A1, RNH1, TMEM109, GDI2, TNXB, CPT1A, MTOR, IGFBP7, TNPO1, RPS13, CBR1, ATP5MG, PFKP, THBS1, SLC66A3, MON2, ATL3, RAB35, SPTAN1, ANXA6, SERPINE2, ITM2B, HMGA1, CDC42, SDHB, CLIC1, HK1, EIF4G1, RPL8, FLNC, ILF2, SSR4, RAB34, MFAP2, RPL6, CAVIN1, CD109, TUBB4B, RPL14, IARS1, PKD1, AP2A1, RPL35A, GNAI2, FBLN2, IPO9, RPL17, RPN1, ANO10, PAICS, TMEM33, NPEPPS, NID1, APRT, TGM2, CD44, SQOR, EIF3A, RPL18, COL3A1, PSMD3, FLNA, RPL22, XRCC6, PGK1, HNRNPL, VCAN, NUP160, TM9SF4, ENDOD1, NUP205, RPL27, RAB14, LTBP4, LAMB1, CCT7, EIF3L, MFAP5, LMNA, UBA1, EDIL3, CLIC4, BANF1, TPP1, PSAT1, HSD17B4, CYFIP1, WDR1, MACROH2A1, DKC1, GNG12, PLPP1, ARL1, COL8A1, G6PD, TFRC, TCIRG1, UQCRH, CD59, TECR, FAP, AP2B1, MGST1, NDUFA11, ADD3, ATP1B1, NT5E, RECK, COX5A, SERPINE1, RPS2, RPS8, FBLN5, SYNE3, LPAR1, SAR1A, DNAJC11, PXDN, RPS15A, HNRNPA2B1, DPYSL2, SNRPD2, LRPPRC, CDS2, HEXB, TAGLN2, CAPN2, RAP2B, CYBRD1, ASPH, MYL6, RPL24, SLC2A1, BST1, CCT4, MTCH2, RPL28, LRP1, LAMA4, ANXA5, HSPB6, RHOG, CYC1, RPS6, TAGLN, SDCBP, NUMA1, ELN, CCT6A, MROH1, VDAC1, TUBB, RPL38, LGALS1, TGFB1, HES2, COPB1, CORO1C, ITGAV, YWHAQ, TINAGL1, ADAMTSL4, GLIPR2, PDIA3, PEX11B, MRC2, PLOD2, STAT3, CAV2, CS, ATIC, SPTBN1, HLA-B, PDIA6, STOM, CD14, GLB1, MME, MPDU1, CAMK2D, ENG, AP3D1, MOXD1, RPS12, ASCC3, HACL2, CSRP1, NID2, NNMT, PRMT1, THBS2, RPL3, PPIA, CAV1, RDX, GNB1, CD276, SEC11A, PGRMC2, RAN, PDLIM7, RPS9, COPA, PLP2, PCBP2, SRM, H1-0, PI4KA, SNED1, HM13, DHCR24, PLD3, MYO1D, GPNMB, NAP1L1, TMEM205, EGFL7, SUN2, HADHA, WASHC4, COL21A1, RSL1D1, HTRA3, H6PD, THY1, RPL4, PRPF8, TNPO3, ACTN1, STEAP2, CNP, ARF4, MOGS
Column: mmc2.xlsx-Raw_data-Gene_names; mmc3.xlsx-Raw_data-Gene_names

Genes (596): PTX3, RPS5, AEBP1, HSP90AA1, RPL6, XPOT, DYNC1H1, THBS2, MLEC, TKT, FBL, SDHA, WDR1, HSPA1A, PLOD1, FN1, GNAI2, HSP90B1, CCT7, FLOT2, PTGIS, HK1, ARHGDIA, TNXB, RPS7, LDHB, UBC, THBS1, HLA-B, COPG1, CEMIP, PSMD6, ATP5MK, LRRC17, ATAD3B, CSRP1, ATIC, RBMX, ALDOA, BST1, TNPO3, TOMM40, TCIRG1, SLC2A1, DHX9, PGRMC1, SSR1, ACACA, HSD17B4, GFPT1, HNRNPM, CYB5B, CAND1, LDHA, FLOT1, HMCN1, COL16A1, SEC61A1, NPTN, MYO1B, LPAR1, IPO9, PGRMC2, CKAP4, PLPP3, ACTR3, HSPA5, HNRNPA2B1, TMED10, VAT1, LRRC59, RPL24, VDAC3, RPS18, COL6A1, NT5E, ADAM9, TM9SF4, PGK1, ATP2A2, MON2, ERGIC1, TRAM1, SERPINE2, GDF15, TMED7, TUBB4B, ARL6IP5, MATN2, RPL8, PLP2, UBA1, ACTN1, MEST, STT3B, TMEM33, BSG, RPL35A, TSKU, EHD2, IDH2, RNH1, PI4KA, PLD3, G6PD, GCN1, MVP, ATP5F1A, DCN, LTBP2, CDH13, GOLT1B, LTBP4, IGFBP7, CAMK2D, PCBP1, INHBE, RAB7A, P4HA1, STAT2, EIF5A, COPB1, TMX2, FBLN2, VDAC2, TMCO1, ARL8B, RPS3, H3C15, PCYOX1, RPS2, ARHGAP1, SNRPD2, PPIA, MFGE8, TECR, DSTN, SLC25A11, PSMA2, GNB1, DNAJC11, SLC35B2, GPC6, HUWE1, SLC3A2, SDHB, HAPLN1, CNP, RPS4Y2, PRPF8, BASP1, LAMB2, NUMA1, DDX39A, ACTA1, CACNA2D1, LTBP3, ATP1B1, AP2A1, CAV2, TUBB6, AP3B1, TPI1, COL4A2, MME, HTRA1, CTSK, PDCD6IP, CCDC80, HNRNPL, RAN, ARF4, LAMP2, HM13, SLC25A4, FBN2, FBN1, NID2, GALNT2, HSPG2, ADD3, PYGB, COX7A2, RPS14, ITGB5, SLC16A3, CTSB, FERMT2, SNRNP200, NPC1, RPL15, CALHM2, GLIPR2, EMC1, PRDX6, ITGA2, LMNB1, HLA-A, SACS, HSPB6, RPL11, EIF4A1, TCP1, LAMP1, NDUFA11, PDIA6, GDI2, SND1, POSTN, SEC23A, EEF2, YIF1A, VCAN, GBE1, HTRA3, MYL6, CLTC, COL6A2, NNT, ADH1B, TPM4, SPTBN1, ASPH, PLPP1, SPTAN1, ANXA5, MRC2, TM9SF2, NUP205, SNED1, KPNB1, P3H3, MACROH2A1, DERL2, METRNL, RPL18A, PLEC, DDX5, LOXL2, RPS16, DNAJB7, CD81, RDX, PHB2, CAPZA1, COL4A1, RPN2, ACLY, PGAM1, PSMD3, CCT4, PTK7, RRAS, COX5A, VKORC1L1, EPG5, SQOR, SERPINE1, COL8A1, RPLP0, HMGA1, SRPX, NAP1L1, COTL1, RPL5, STAT1, THY1, UGDH, TAGLN, RPS23, LIPG, CAPN5, COL1A2, PFN1, HACL2, TLN1, LGALS1, EPHX1, H1-3, SLC25A1, WASHC4, ALCAM, COMT, HDLBP, CD59, FKBP11, NPEPPS, H2AC6, CLIC4, RPS8, RACK1, KRT18, CSPG4, ARCN1, NCKAP1, THSD4, RPS13, RPL18, EPRS1, TGFB2, TIMP3, GLB1, STX12, COL15A1, RPL23, SEC31A, GLUD1, ATP1A1, CAVIN1, TUBB4A, IPO5, LRPPRC, DHCR24, TAGLN2, NIBAN2, TUBB, GAPDH, ATL3, MYL12A, RAB1A, B2M, SYNE3, STOM, CCT6A, GREM1, COX4I1, HMGA2, PPP1CB, PKM, SLC25A3, ASCC3, RPL22, RPS4X, NDUFB10, SERPINH1, FASN, ARPC3, MPDU1, ESYT1, PKD1, HNRNPUL2, SLC25A6, CCT3, EIF3L, CD44, VCP, RPS27, ANXA6, GPNMB, RPL9, COL1A1, UQCRH, STOML2, LOXL1, MFAP5, SDCBP, MYO1C, ANPEP, COL18A1, CS, COL3A1, HES2, TSPO, LGALS3, DHCR7, RAB6A, NUP160, DPYSL3, RAB14, ARPC1B, FBLN1, YWHAQ, DNAJC13, FBLN5, RAB10, LMNA, HSPB1, FHL2, ATP1B3, TUBA1A, RALA, FOCAD, CD109, TGFBI, RPL4, RPL7, LAMB1, RPL3, CDC42, RPL36AL, SPARC, MEGF6, SF3B1, CFL1, ATP5F1B, CYFIP1, EMILIN1, MAP1B, VIM, PSAT1, ILF2, PALLD, LRP1, COL12A1, SYPL1, TFRC, RPS15A, FLNB, ITGB1, HACD3, CAV1, LAMA5, LRRN4CL, RAB3B, P4HB, PROCR, NNMT, YWHAZ, LAMA4, MOXD1, RPL12, VWA1, RPN1, PXDN, VDAC1, SEC11A, RPL13A, EEF1G, CD9, IQGAP1, AP2M1, MROH1, DPP4, CD47, CYB5R3, TNC, PPIB, CANX, CD14, PEX11B, TMEM167A, PRDX4, ADAMTSL1, ACTR1A, RPL19, ANXA2, TMEM109, MATR3, EDIL3, MGST1, CYC1, PSMB3, PRKDC, VARS1, RSL1D1, RSU1, COL5A1, SEC62, ITGAV, PFKP, CBR1, CPT1A, AP2B1, RPL30, SEC24A, TGM2, RPL13, ERLIN2, MYO1D, RPL38, ANXA1, MYH9, ANGPTL4, NUCLEOLIN, SAR1A, COPA, PTBP1, BANF1, AOC1, INS, USP9X, RPS9, NME2, RER1, SKIC3, HNRNPH1, FAP, RPL27, RAB5C, ARMCX3, PDIA3, ENO1, ABI3BP, IARS1, FSCN1, NID1, CALR, EPB41L2, EIF3A, MYOF, HNRNPU, AHNAK, ANO10, TINAGL1, SLC39A7, NES, FLNC, LAMC1, PRSS23, FLNA, LMF2, GSTP1, RALB, MTCH2, TUFM, CTSA, PALM, CAD, RPS26, MBOAT7, ALPL, RPL7A, BCAP31, TMEM256, ELN, PCOLCE, ADAMTSL4, FHL1, PFKL, LTBP1, LOX, VAMP3, RPL27A, DPYSL2, PHB1, CAPN2, CDK17, BGN, MOGS, DERL1, ITGA5, MFAP2, TUBA1B, H1-5, NT5DC2, CORO1C, MYADM, EMILIN2, RPL26, TMEM43, EFEMP1, SOAT1, SUN2, HNRNPA1L2, KCTD12, LRRC15, SAMM50, CLIC1, RAB8B, RPL28, HADHA, RPL32, H1-0, XRCC6, ACTN4, SLC38A2, MXRA5, WASHC5, PRDX3, RPS6, TMEM205, STX7, SURF4, TGFB1, ARL1, PABPC1, SSR4, RPS20, RAP2B, MYH10, COL14A1, RAB2A, MGST3, PLOD2, RPL14, SRM, RHOG, PCBP2, SERINC1, RPL17, RECK, COL6A3, GANAB, RNF213, LMAN1, SCARB2
Column: mmc3.xlsx-Simplified-Unnamed_0; mmc3.xlsx-Results-Gene_Name

Genes (100): HTRA1, CTSB, THSD4, LTBP2, LTBP3, LRRC15, AEBP1, COL8A1, ANGPTL4, LTBP4, COL15A1, MFAP2, CDH13, ANXA6, COL1A2, ABI3BP, COL4A2, COL18A1, NID2, SERPINE1, LAMA5, HNRNPM, HAPLN1, MFGE8, FN1, LTBP1, IGFBP7, TINAGL1, CSPG4, HMCN1, VWA1, TGFB2, LAMC1, EFEMP1, GDF15, TGFB1, EDIL3, NID1, EMILIN1, ALPL, COL6A2, PKM, LRRC17, EMILIN2, COL12A1, COL5A1, MXRA5, LOXL2, LOXL1, ANXA5, CCDC80, LGALS3, TNXB, SRPX, COL1A1, VCAN, LAMA4, FBLN1, ADAMTSL4, PXDN, PTX3, INHBE, TGFBI, COL14A1, COL6A1, GPC6, ATL3, COL6A3, SPARC, FBLN5, FBLN2, TIMP3, ANXA1, ELN, DCN, COL4A1, TNC, SERPINH1, COL3A1, COL16A1, HSP90B1, LGALS1, MFAP5, TGM2, LMAN1, THBS2, GREM1, BGN, THBS1, HSPG2, PCOLCE, LAMB2, CALR, POSTN, LAMB1, ANXA2, MATN2, FBN1, SERPINE2, FBN2
Column: mmc3.xlsx-ECM_Panther-Unnamed_0

Genes (25): THBS1, COL6A3, COL5A3, COL14A1, COL5A2, COL12A1, COL16A1, POSTN, COL6A2, COL4A2, COL18A1, COL8A1, DCN, COL15A1, COL5A1, COL1A2, COL6A1, HAPLN1, COL3A1, COL1A1, TNXB, COL11A1, TNC, THBS2, BGN
Column: mmc3.xlsx-fold_change-Gene_names

Genes (27): HAPLN1, THBS2, COL4A1, COL3A1, DCN, COL15A1, SPARC, COL12A1, POSTN, COL8A1, COL6A2, COL5A3, COL1A1, COL14A1, COL11A1, COL18A1, THBS1, BGN, COL6A1, COL5A2, COL6A3, TNC, COL1A2, COL5A1, COL16A1, TNXB, COL4A2
Column: mmc3.xlsx-fold_change-Unnamed_22; mmc3.xlsx-LFQ_intensities-Gene_names

Paper: PMC12481509
